Paper: PMC10950934
Gene lists read by software from the paper's tables and supplementary files (Rummagene). Names were converted to human gene symbols, whatever the organism studied; row order is not kept.

Column: Table_1.docx-0-Gene_Symbol
Genes (819): AARS2, ABCA1, ABCB1, ABCC1, ABCD1, ABL1, ACAA1, ACAD9, ACADL, ACADM, ACADS, ACADVL, ACE, ACHE, ACO1, ACO2, ACOX1, ACOX2, ACP1, ACTA1, ADCY5, ADCYAP1, ADH5, ADH7, ADIPOQ, ADM, ADPRS, ADRB1, ADRB2, AGER, AGRN, AGT, AGTR1, AHR, AHSP, AIFM1, AKAP9, AKR1A1, AKR1B1, AKR1C1, AKR1C3, AKT1, ALAD, ALB, ALDH1A1, ALDH2, ALDH3A1, ALDH3A2, ALDH9A1, ALKBH1, ALKBH2, ALOX12, ALOX15, ALOX5, ALPP, AMBP, ANK2, ANXA5, AOC3, AOX1, APAF1, APEX1, APOA1, APOB, APOE, APOH, APP, AR, ARG1, ARG2, AS3MT, ASL, ASPH, ASS1, ATF2, ATF3, ATF4, ATF6, ATM, ATP1A3, ATP2A2, ATP5F1A, ATP5F1E, ATP5MK, ATR, BACE1, BAD, BAK1, BAX, BCHE, BCKDHB, BCL2, BCL2L1, BCL2L11, BDKRB2, BDNF, BLVRB, BMP2, BMP6, BRCA1, BRCA2, C1QBP, C2orf69, C9orf72, CACNA1C, CACNA1S, CALCA, CALM1, CALM2, CALM3, CALR, CAMK2G, CAPN3, CARS2, CASP1, CASP2, CASP3, CASP4, CASP7, CASP8, CASP9, CASQ2, CAT, CAV1, CAV3, CBS, CCL11, CCL2, CCL3, CCL5, CCN2, CCND1, CD36, CD40, CDC42, CDK2, CDK5, CDKN1A, CDKN1B, CDKN2A, CDKN3, CEBPB, CFTR, CHAT, CHCHD2, CHEK1, CHKA, CHUK, CLEC4A, CLU, CNR1, COA8, COMT, COX4I1, COX5A, COX6B1, CP, CPOX, CPT1A, CPT1B, CPT2, CRAT, CREB1, CREB3, CREBBP, CRH, CRHR1, CRHR2, CRP, CRYAA, CRYAB, CS, CSF1, CTNNB1, CTSB, CTSD, CUL3, CXCL1, CXCL8, CYB5R3, CYBA, CYBB, CYC1, CYCS, CYGB, CYP11A1, CYP11B2, CYP17A1, CYP19A1, CYP1A1, CYP1A2, CYP1B1, CYP24A1, CYP27A1, CYP2A6, CYP2B6, CYP2C19, CYP2C8, CYP2C9, CYP2D6, CYP2E1, CYP2J2, CYP3A4, CYP3A5, CYP3A7, CYP4A11, CYP4F2, DAXX, DBH, DDAH1, DDAH2, DDIT3, DDX3X, DECR1, DHCR24, DLD, DMD, DNAH8, DNM1L, DNM2, DNMT1, DRD2, DSP, DSPP, DUOX2, DUSP1, DUSP19, DYNLL1, DYRK3, E2F1, EARS2, ECHS1, EDN1, EDNRA, EEF1A1, EGF, EGFR, EGR1, EHHADH, EIF2AK1, EIF2AK2, EIF2AK3, EIF2AK4, EIF2B5, EIF2S1, EIF4E, EIF4G1, ELAC2, ELANE, ELAVL1, ELN, EME2, ENDOG, EP300, EPHX1, EPHX2, EPO, EPRS1, EPX, ERCC6, ERCC8, ERN1, ERO1A, ESR1, ETFA, ETFB, ETFDH, F2, F5, F8, FAAH, FAM120A, FANCD2, FARS2, FAS, FASLG, FASTKD2, FDXR, FGF2, FH, FKBP4, FKBP5, FLT1, FMO1, FMO2, FMO3, FMO4, FMR1, FN1, FOS, FOXO1, FOXO3, FOXO4, FTO, FXN, G3BP1, G3BP2, G6PD, GADD45A, GAPDH, GATB, GATC, GBA1, GCDH, GCH1, GCLC, GCLM, GDF15, GFER, GFM1, GFM2, GGT1, GHRL, GJA1, GLA, GLO1, GLRX, GLRX2, GLUD1, GLUL, GPT, GPX1, GPX2, GPX3, GPX4, GPX7, GPX8, GRB2, GSK3B, GSR, GSS, GSTA1, GSTA2, GSTA4, GSTM1, GSTM2, GSTM3, GSTO1, GSTP1, GSTT1, GTPBP3, GUCY1A1, GUCY1A2, GUCY1B1, H6PD, HADH, HADHA, HADHB, HAO1, HBA1, HBB, HBG2, HDAC2, HERPUD1, HFE, HIF1A, HMGB1, HMGCR, HMOX1, HMOX2, HP, HRAS, HRH2, HSD17B10, HSD17B4, HSF1, HSP90AA1, HSP90AB1, HSP90B1, HSPA1A, HSPA1B, HSPA4, HSPA5, HSPA8, HSPA9, HSPB1, HSPD1, HTR2A, HTRA2, HTT, HYOU1, ICAM1, IDH1, IDO1, IFNG, IGF1, IGF1R, IGF2BP1, IKBKB, IKBKG, IL10, IL13, IL17A, IL18, IL1A, IL1B, IL1R1, IL1RN, IL2, IL4, IL6, INS, INSR, IRS1, ISCU, ITGAM, ITGB1, ITPR1, JAK2, JUN, JUNB, KCNE1, KCNE2, KCNH2, KCNJ5, KCNMA1, KCNQ1, KDR, KEAP1, KLF2, KNG1, KRAS, KRIT1, LEP, LIAS, LMNA, LONP1, LOX, LPO, LRRK2, LTF, LYRM4, MANF, MAOA, MAOB, MAP2K1, MAP2K2, MAP2K3, MAP2K4, MAP2K6, MAP2K7, MAP3K1, MAP3K5, MAP3K7, MAPK1, MAPK10, MAPK11, MAPK12, MAPK13, MAPK14, MAPK3, MAPK8, MAPK8IP1, MAPK9, MAPKAP1, MAPKAPK2, MAPKAPK3, MAPT, MB, MBL2, MCL1, MDH2, MDM2, MGST1, MICB, MICOS13, MIEF2, MIF, MIPEP, MMP1, MMP2, MMP3, MMP9, MPO, MRPL12, MRPL3, MRPL44, MRPS14, MRPS16, MRPS2, MRPS22, MRPS23, MRPS25, MRPS28, MRPS34, MRPS7, MSR1, MSRA, MSRB1, MSRB2, MSRB3, MT-ATP6, MT-CO1, MT-CO2, MT-CO3, MT-CYB, MT-ND1, MT-ND3, MT-ND4, MT-ND5, MTFMT, MTHFR, MTO1, MTOR, MTR, MTRFR, MUC1, MUTYH, MYC, MYH7, MYLK, NAMPT, NCF1, NCF2, NDRG1, NDUFA1, NDUFA10, NDUFA6, NDUFA8, NDUFA9, NDUFAF1, NDUFAF2, NDUFB10, NDUFB8, NDUFB9, NDUFC2, NDUFS1, NDUFS2, NDUFS3, NDUFS4, NDUFS6, NDUFS7, NDUFS8, NDUFV1, NDUFV2, NEIL1, NFE2L1, NFE2L2, NFKB1, NFKBIA, NFS1, NGB, NGF, NLRP3, NOA1, NOD2, NOL3, NOS1, NOS1AP, NOS2, NOS3, NOSIP, NOSTRIN, NOTCH1, NOTCH3, NOX1, NOX4, NPM1, NPPA, NPPB, NPY, NQO1, NR2C2, NR3C1, NR3C2, NRF1, NTHL1, NUDT1, ODC1, OGDH, OGG1, OLR1, OPRM1, OSER1, OSGIN1, OSGIN2, OXR1, OXSR1, OXT, OXTR, P4HB, PAH, PARG, PARK7, PARP1, PC, PCNA, PDE5A, PDHA1, PDIA2, PDIA3, PDLIM4, PECAM1, PGD, PIEZO1, PIK3CA, PIK3CG, PIK3R1, PINK1, PLA2G2A, PLA2G4A, PLA2G6, PLA2G7, PLAT, PLAU, PLCG1, PLCG2, PLG, PNPT1, POLG, POLR1C, POLRMT, POMC, PON1, PON2, POR, PPARA, PPARD, PPARG, PPARGC1A, PPIA, PPIF, PPOX, PPP1R15A, PRDX1, PRDX2, PRDX3, PRDX4, PRDX5, PRDX6, PRKAA1, PRKAA2, PRKAB1, PRKCA, PRKCB, PRKCD, PRKCG, PRKCZ, PRKD1, PRKD2, PRKG1, PRKN, PRL, PRNP, PRODH, PRORP, PSEN1, PTCD3, PTEN, PTGIS, PTGS1, PTGS2, PTK2, PTK2B, PTPN1, PTPN11, PTPN3, PTS, PXN, QDPR, QRSL1, RAC1, RAC2, RAF1, RARA, RB1, RCAN1, RELA, REN, RETN, RHOA, RORA, RPA1, RPS27A, RPS6KA4, RPS6KA5, RPTOR, RXRA, RYR1, RYR2, S100A8, S100A9, S100B, SCARA3, SCARB1, SCN4A, SCN4B, SCN5A, SCP2, SDHA, SDHAF1, SDHB, SDHC, SDHD, SELE, SELENON, SELP, SERP1, SERPINA1, SERPINE1, SERPINF1, SESN1, SESN2, SETD2, SFXN4, SGCB, SGK1, SHC1, SIRT1, SIRT2, SIRT3, SIRT6, SLC17A5, SLC18A3, SLC1A3, SLC22A5, SLC25A1, SLC25A20, SLC25A4, SLC2A1, SLC4A1, SLC6A3, SLC6A4, SLC8A1, SMAD2, SMAD3, SMPD1, SNAP25, SNCA, SNTA1, SOD1, SOD2, SOD3, SP1, SQSTM1, SRC, SRXN1, SST, STAT1, STAT3, STIP1, STK24, STK25, STK4, STUB1, SUOX, SYK, TAC1, TACR1, TARDBP, TARS2, TERT, TF, TFRC, TG, TGFB1, TGFB2, TH, THBD, THBS1, TIA1, TIMM22, TIMP1, TLR2, TLR4, TLR9, TMEM161A, TNF, TNFRSF1A, TNFRSF1B, TNFSF10, TP53, TP53INP1, TPH1, TPO, TRAF2, TRAF6, TRDN, TREM2, TRMT10C, TRPA1, TRPM2, TRPV1, TRPV4, TSFM, TSPO, TTN, TUFM, TXN, TXN2, TXNIP, TXNRD1, TXNRD2, TYR, UCP1, UCP2, UCP3, UGT1A1, UGT1A6, UQCRFS1, UQCRQ, VARS1, VARS2, VCAM1, VCP, VDAC1, VDR, VEGFA, VHL, VIM, VIP, VWF, XBP1, XDH, XIAP, XRCC1, YARS2, ZFAND1, ZFP36

Column: Table_2.xlsx-Sheet1-Table_S2_Differentially_expressed_genes_between_HC_and_BD_samples_in_GSE5329
Genes (478): ABCA8, ABHD17B, ACSBG1, ACTR10, ACTR3, ACTR3B, ADGRD2, ADIRF, ADSS2, AGT, AHCYL1, AKAP11, ALDH1L1, AMPH, ANGPTL4, ANKRD46, ANXA6, AP1S2, APOE, ARL1, ARL4C, ARL5A, ARL6IP5, ARMC1, ARMCX2, ARMCX3, ARPP19, ASNS, ASNSD1, ATP1B2, ATP2B1, ATP2B2, ATP5MC3, ATP6AP2, ATP6V1A, ATP6V1B2, ATP6V1D, ATRNL1, B3GALNT1, B3GALT2, B4GALT6, BAG3, BCAP29, BCAS2, BECN1, BEX4, BMI1, BTBD1, BTBD3, C1D, CA10, CAB39, CACNA2D3, CADPS2, CALB1, CAMSAP2, CAMTA1, CAND1, CAP2, CAPZA2, CCK, CCNC, CD200, CDC42, CDC50A, CDH12, CDKN1A, CEP15, CEP68, CERS6, CHGB, CHL1, CHMP5, CISD1, CITED2, CLASP2, CLDN10, CMAS, CNKSR2, CNTN1, COPS2, COPS3, COPS4, COPS5, COX5A, COXFA4, CRH, CRHBP, CRISPLD2, CRYZL1, CST3, CX3CR1, CYP26B1, CYRIA, DCAF6, DCLK1, DDIT4, DDX3X, DDX3Y, DGKB, DHCR24, DIRAS2, DIXDC1, DLD, DNAJA1, DNAJA2, DNAJB6, DNAJB9, DNAJC6, DNM1L, DOCK3, DOCK4, DUSP3, DUSP6, DYNC1I1, DYNC1LI1, DYNLT3, ECHDC2, EDIL3, EDN1, EEF1E1, EFEMP1, EFR3A, EGR3, EID1, EIF1AX, EIF1B, EIF3M, EIF5, ELAVL2, ELAVL4, ELP1, EMX2, EPB41L3, EPHX1, EPS15, ERC2, ERGIC2, ETNPPL, FAM107A, FAM13B, FAM169A, FAM216A, FAM3C, FAR2, FBXO3, FBXO9, FGF12, FGF13, FGF14, FGFR3, FXYD1, FZD3, G3BP2, GABRA1, GABRB3, GABRG2, GAD1, GADD45B, GAS7, GDAP1, GDE1, GHITM, GLRB, GLRX2, GLS, GNAI1, GNAL, GNB5, GOLT1B, GOT1, GPNMB, GPR22, GREM1, GRIN2A, GSTM5, GUCY1B1, H2AZ1, HACD3, HDGFL3, HMGCR, HPRT1, HSPA12A, HSPA8, HSPH1, HTR2A, IARS1, IARS2, ICAM2, IER5, IFITM3, IFT57, IL17RB, ISCA1, ITFG1, ITGB1BP1, ITPKB, ITPR1, IVNS1ABP, KCNJ3, KCNK1, KCNV1, KDM5D, KIF3A, KIFAP3, KIFBP, KLC1, KLF10, KLHDC2, KRAS, LAMTOR3, LDB2, LDHA, LGALS3, LMO4, LPGAT1, LYRM2, LZTFL1, MAEA, MAFB, MAP2, MAP2K1, MAP2K4, MAPK9, MAT2B, MBNL2, MCTP1, MCTS1, MDH1, MEAF6, MEF2C, MFSD6, MLC1, MLLT11, MMADHC, MOAP1, MPHOSPH8, MREG, MRPL3, MSANTD3, MT1E, MT1F, MT1G, MT1H, MT1HL1, MT1M, MT1X, MT2A, MTX2, MYT1L, NAP1L2, NAP1L3, NBEA, NCALD, NDFIP1, NDUFA5, NDUFAB1, NECAP1, NEFH, NEFL, NEFM, NELL1, NELL2, NETO2, NEUROD6, NFU1, NIF3L1, NLK, NMNAT2, NNT, NOTCH2NLA, NPIPB3, NPTN, NPTX2, NPY, NR1D2, NRIP3, NRN1, NRXN1, NSG1, NTSR2, NUDT4, OPN3, OPTN, OXCT1, OXR1, PAFAH1B1, PAK1, PAMR1, PAX6, PCDH8, PCMT1, PCP4, PCSK1, PCYOX1, PDE4B, PDHX, PDP1, PENK, PEX11B, PGK1, PICALM, PIK3CA, PJA2, PLPPR4, PNMA1, PNMA8A, PNP, PON2, PPA1, PPID, PPM1E, PPM1H, PPP1R2, PPP1R3C, PPP2R3C, PPP2R5E, PPP3CB, PREPL, PRKACB, PRKAR1A, PRKAR2B, PRODH, PRPS1, PSMA3, PSMA4, PSMC6, PSMD12, PSMD7, PTS, PVALB, QPCT, RAB14, RAB21, RAB31, RAB6A, RAD23B, RAN, RANBP2, RANBP6, RANBP9, RAP1GDS1, RBP1, RCAN2, RCHY1, RCN2, REEP1, RFK, RGS4, RHOC, RIMS1, RIT2, RND3, RNF11, RNF14, RNF146, RPRD1A, RPS6KA3, RSL24D1, RTCA, RTN1, RTN4, RUFY3, S100A1, S100A13, SACS, SARAF, SCG2, SCG5, SCN1A, SDC4, SDS, SEC23A, SEH1L, SELENOF, SERINC1, SERPINI1, SGPP1, SH3GL2, SLC1A1, SLC1A3, SLC25A32, SLC25A4, SLC25A46, SLC30A9, SLC38A2, SLC6A15, SLC7A10, SLITRK5, SMAP1, SMARCA2, SMIM10L1, SMS, SMYD2, SMYD3, SNAP25, SNCA, SNTA1, SNX10, SNX2, SOX9, SPIN1, SRP72, SRPK2, SSBP1, SST, SSX2IP, ST6GALNAC5, STAM, STAU2, STK39, STMN2, SUB1, SUCLA2, SUMO1, SYNJ1, SYT1, TAC1, TAF7, TAGLN, TBC1D9, TBL1X, TBL1XR1, THOC7, TIMM17A, TIMP1, TM6SF1, TM9SF2, TMED2, TMED7, TMEM135, TMEM14A, TMEM35A, TMEM50B, TMEM70, TNFSF13, TOGARAM1, TOMM20, TOPBP1, TP53BP2, TPBG, TPD52, TPGS2, TRHDE, TRIM23, TSPAN13, TSPYL5, TTYH1, TUBA4A, TUBGCP4, TUSC3, TXNDC9, UBE2D3, UBE2E3, UBE2N, UBE2V2, UCHL1, UGP2, UGT8, UNC50, UQCRC2, UQCRFS1, USP14, USP25, USP9Y, VDAC1, VMP1, VSNL1, WTAP, YBX3, YIPF5, YWHAB, YWHAH, YWHAZ, ZC3H15, ZFAND1, ZFAND5, ZFPM2

Column: Table_3.xlsx-Sheet1-Table_S3_Differentially_expressed_genes_in_BD_patients
Genes (477): ABCA8, ABHD17B, ACSBG1, ACTR10, ACTR3, ACTR3B, ADGRD2, ADIRF, ADSS2, AGT, AHCYL1, AKAP11, ALDH1L1, AMPH, ANGPTL4, ANKRD46, ANXA6, AP1S2, APOE, ARL1, ARL4C, ARL5A, ARL6IP5, ARMC1, ARMCX2, ARMCX3, ARPP19, ASNS, ASNSD1, ATP1B2, ATP2B1, ATP2B2, ATP5MC3, ATP6AP2, ATP6V1A, ATP6V1B2, ATP6V1D, ATRNL1, B3GALNT1, B3GALT2, B4GALT6, BAG3, BCAP29, BCAS2, BECN1, BEX4, BMI1, BTBD1, BTBD3, C1D, CA10, CAB39, CACNA2D3, CADPS2, CALB1, CAMSAP2, CAMTA1, CAND1, CAP2, CAPZA2, CCK, CCNC, CD200, CDC42, CDC50A, CDH12, CDKN1A, CEP15, CEP68, CERS6, CHGB, CHL1, CHMP5, CISD1, CITED2, CLASP2, CLDN10, CMAS, CNKSR2, CNTN1, COPS2, COPS3, COPS4, COPS5, COX5A, COXFA4, CRH, CRHBP, CRISPLD2, CRYZL1, CST3, CX3CR1, CYP26B1, CYRIA, DCAF6, DCLK1, DDIT4, DDX3X, DDX3Y, DGKB, DHCR24, DIRAS2, DIXDC1, DLD, DNAJA1, DNAJA2, DNAJB6, DNAJB9, DNAJC6, DNM1L, DOCK3, DOCK4, DUSP3, DUSP6, DYNC1I1, DYNC1LI1, DYNLT3, ECHDC2, EDIL3, EDN1, EEF1E1, EFEMP1, EFR3A, EGR3, EID1, EIF1AX, EIF1B, EIF3M, EIF5, ELAVL2, ELAVL4, ELP1, EMX2, EPB41L3, EPHX1, EPS15, ERC2, ERGIC2, ETNPPL, FAM107A, FAM13B, FAM169A, FAM216A, FAM3C, FAR2, FBXO3, FBXO9, FGF12, FGF13, FGF14, FGFR3, FXYD1, FZD3, G3BP2, GABRA1, GABRB3, GABRG2, GAD1, GADD45B, GAS7, GDAP1, GDE1, GHITM, GLRB, GLRX2, GLS, GNAI1, GNAL, GNB5, GOLT1B, GOT1, GPNMB, GPR22, GREM1, GRIN2A, GSTM5, GUCY1B1, H2AZ1, HACD3, HDGFL3, HMGCR, HPRT1, HSPA12A, HSPA8, HSPH1, HTR2A, IARS1, IARS2, ICAM2, IER5, IFITM3, IFT57, IL17RB, ISCA1, ITFG1, ITGB1BP1, ITPKB, ITPR1, IVNS1ABP, KCNJ3, KCNK1, KCNV1, KDM5D, KIF3A, KIFAP3, KIFBP, KLC1, KLF10, KLHDC2, KRAS, LAMTOR3, LDB2, LDHA, LGALS3, LMO4, LPGAT1, LYRM2, LZTFL1, MAEA, MAFB, MAP2, MAP2K1, MAP2K4, MAPK9, MAT2B, MBNL2, MCTP1, MCTS1, MDH1, MEAF6, MEF2C, MFSD6, MLC1, MLLT11, MMADHC, MOAP1, MPHOSPH8, MREG, MRPL3, MSANTD3, MT1E, MT1F, MT1G, MT1H, MT1HL1, MT1M, MT1X, MT2A, MTX2, MYT1L, NAP1L2, NAP1L3, NBEA, NCALD, NDFIP1, NDUFA5, NDUFAB1, NECAP1, NEFH, NEFL, NEFM, NELL1, NELL2, NETO2, NEUROD6, NFU1, NIF3L1, NLK, NMNAT2, NNT, NOTCH2NLA, NPIPB3, NPTN, NPTX2, NPY, NR1D2, NRIP3, NRN1, NRXN1, NSG1, NTSR2, NUDT4, OPN3, OPTN, OXCT1, OXR1, PAFAH1B1, PAK1, PAMR1, PAX6, PCDH8, PCMT1, PCP4, PCSK1, PCYOX1, PDE4B, PDHX, PDP1, PENK, PEX11B, PGK1, PICALM, PIK3CA, PJA2, PLPPR4, PNMA1, PNMA8A, PNP, PON2, PPA1, PPID, PPM1E, PPM1H, PPP1R2, PPP1R3C, PPP2R3C, PPP2R5E, PPP3CB, PREPL, PRKACB, PRKAR1A, PRKAR2B, PRODH, PRPS1, PSMA3, PSMA4, PSMC6, PSMD12, PSMD7, PTS, PVALB, QPCT, RAB14, RAB21, RAB31, RAB6A, RAD23B, RAN, RANBP2, RANBP6, RANBP9, RAP1GDS1, RBP1, RCAN2, RCHY1, RCN2, REEP1, RFK, RGS4, RHOC, RIMS1, RIT2, RND3, RNF11, RNF14, RNF146, RPRD1A, RPS6KA3, RSL24D1, RTCA, RTN1, RTN4, RUFY3, S100A1, S100A13, SACS, SARAF, SCG2, SCG5, SCN1A, SDC4, SDS, SEC23A, SEH1L, SELENOF, SERINC1, SERPINI1, SGPP1, SH3GL2, SLC1A1, SLC1A3, SLC25A32, SLC25A4, SLC25A46, SLC30A9, SLC38A2, SLC6A15, SLC7A10, SLITRK5, SMAP1, SMARCA2, SMIM10L1, SMS, SMYD2, SMYD3, SNAP25, SNCA, SNTA1, SNX10, SNX2, SOX9, SPIN1, SRP72, SRPK2, SSBP1, SST, SSX2IP, ST6GALNAC5, STAM, STAU2, STK39, STMN2, SUB1, SUCLA2, SUMO1, SYNJ1, SYT1, TAC1, TAF7, TAGLN, TBC1D9, TBL1X, TBL1XR1, THOC7, TIMM17A, TIMP1, TM6SF1, TM9SF2, TMED2, TMEM135, TMEM14A, TMEM35A, TMEM50B, TMEM70, TNFSF13, TOGARAM1, TOMM20, TOPBP1, TP53BP2, TPBG, TPD52, TPGS2, TRHDE, TRIM23, TSPAN13, TSPYL5, TTYH1, TUBA4A, TUBGCP4, TUSC3, TXNDC9, UBE2D3, UBE2E3, UBE2N, UBE2V2, UCHL1, UGP2, UGT8, UNC50, UQCRC2, UQCRFS1, USP14, USP25, USP9Y, VDAC1, VMP1, VSNL1, WTAP, YBX3, YIPF5, YWHAB, YWHAH, YWHAZ, ZC3H15, ZFAND1, ZFAND5, ZFPM2
